Paper: PMC7568542
Source: Rummagene, which extracts columns of genes from supplementary tables. Genes are given as human symbols even where the study used another organism, and not in the table's order.

Column: 41419_2020_3080_MOESM7_ESM.xlsx-Sheet1-DIANA_TOOLS
Caption: act as a tumor suppressor and downregulate downstream target mRNAs by binding with their **3**  Supplementary Table 3
Genes (573): ABCA9 ABCC2 ABCC3 ABHD13 ABTB2 ADAMTS9 ADAT2 ADCY4 ADCYAP1 ADD2 ADD3 ADPRH ADRB1 AFF1 AGFG1 AJUBA AKR1D1 AKTIP ALCAM ANAPC1 ANK1 ANK3 ANKRD13C ANKRD50 ANO3 AP3S2 AQP9 ARHGAP28 ARID4B ARPIN-AP3S2 ASXL2 ATL2 ATM ATOX1 ATP13A4 ATP2B1 ATRNL1 ATXN1 ATXN1L ATXN2L ATXN7 BAALC BABAM1 BBX BEND3 BHLHE22 BMP2K BRAF BRPF3 BRWD1 BRWD3 BTF3L4 BTN1A1 C10orf105 C11orf87 C1orf21 C22orf31 C3orf49 CA12 CA13 CAD CAMK1D CAMK2N1 CAND1 CARD19 CASTOR1 CBLN2 CBX5 CCDC30 CCN2 CCND2 CDC42 CDH6 CDK19 CEMIP2 CENPC CEP68 CEP85L CFAP20DC CGGBP1 CHRM2 CLCN4 CLK1 COG1 COMMD2 CPAMD8 CRB1 CREBL2 CRIM1 CRTAP CSRNP3 CSTF2 CTDSPL CTF1 CYB561A3 CYP4F11 CYP4X1 DAAM2 DAB1 DAD1 DCAF7 DCP2 DCUN1D4 DDX18 DDX41 DENND3 DENND4C DICER1 DIP2C DIRAS2 DNAI2 DNHD1 DPP10 DSC1 DSG4 DUSP5 EBF1 EFS ELAPOR1 ELK4 ENC1 ENDOD1 ENTPD1 EPB41L1 EPHA7 ERI1 ERICH3 ERLIN1 ESCO2 ESR1 ETV6 EYA4 F3 FAF1 FAM229B FAM3C FAM8A1 FAM9B FANCI FAXC FBP1 FBP2 FBXL5 FBXO28 FCHSD2 FER FGF1 FLT1 FMN1 FNBP1 FNDC3A FNDC3B FNTB FOSL2 FOXH1 FOXP2 FRS2 FRYL FSD2 FZD3 G6PC3 GAB1 GABRA4 GCLC GIGYF1 GK GLIPR1L2 GLRB GMCL1 GMPR GPATCH2L GPR151 GPR158 GPR61 GPR75-ASB3 GPX2 GRIN2B GRM4 GSK3B GSTM2 GUF1 HCFC2 HDHD2 HDX HEATR6 HECW2 HEXIM1 HEY1 HHIPL2 HIF1A HIVEP1 HLF HMBOX1 HMG20B HMGCS1 HNF4A HP HPSE HRK HSF2 HSF5 HTN3 IFIH1 IFNAR2 IGF1 IKBKE IL15 IMPG2 INO80D INPPL1 IPMK IQSEC3 IRF2 ITGA1 ITGA2 JMY KCMF1 KCNA1 KCNA2 KCND3 KCNH6 KCNH7 KCNIP1 KCNJ2 KCNMA1 KCNMB4 KCNN3 KCNS2 KCNV1 KCTD16 KDM2A KDM5B KDM7A KIAA0513 KIAA1958 KLF6 KLF7 KLHL20 KLHL42 KMT2C KPNA6 KRTAP1-1 KRTAP4-3 L3MBTL1 LACTB2 LAT LCK LETM2 LIN54 LMBR1L LMO4 LRCH1 LRRC49 LRRFIP1 LSM14B LSMEM1 MACIR MAN1A2 MAP3K1 MAP3K9 MAP7 MAP7D1 MAPK4 MAPK8 MARCHF5 MASP1 MBNL1 MBNL2 MBOAT2 MCRIP2 MDGA1 MECP2 MED1 MEF2D MEIS1 MIGA1 MLLT3 MRPL35 MSANTD1 MSL2 MSMO1 MTNR1B MUCL3 MXRA7 MYO1H MYO9A NAPEPLD NBPF11 NCOA1 NCOA2 NCR3LG1 NDEL1 NEDD9 NEK9 NEO1 NEUROD1 NIPAL2 NOL12 NOL8 NPL NR1H2 NR1I2 NR3C1 NRG1 NRXN1 NT5DC2 NUSAP1 NXT2 ODF2L OGA OLFML2B OLR1 OPRL1 ORAI3 ORC2 OSBP2 OTX1 PANK2 PAPPA PARD6B PATJ PCDHA1 PCDHA10 PCDHA11 PCDHA12 PCDHA13 PCDHA2 PCDHA3 PCDHA4 PCDHA5 PCDHA6 PCDHA7 PCDHA8 PCDHAC1 PCDHAC2 PCDHB5 PCGF2 PCYT1A PDE4D PDE5A PDZD2 PEDS1-UBE2V1 PHC3 PHF19 PHF2 PHF7 PHLDB2 PHLPP2 PIK3C2A PIK3CA PKNOX1 PNISR PNLIPRP3 POU2F1 PPIF PPIP5K2 PPTC7 PRDM6 PRICKLE2 PRIM1 PRKACB PRLR PRMT5 PROM2 PRR23E PRSS12 PSD3 PTCHD1 PTGFRN PTP4A3 PTPN13 PURB QTMAN RAB11FIP2 RAB5A RAB5C RAB9A RABEP1 RABGAP1 RAD51AP1 RASA2 RBM26 RBMX RC3H1 RC3H2 REPS2 REV3L RGPD1 RIC3 RICTOR RIMKLA RIMS2 RLIM RNF111 RNF145 RNF146 RNF187 RNF4 ROBO2 RORA RPS19 RSU1 RUNX1 RUVBL1 RWDD1 SAMD12 SAR1A SATB1 SCRN1 SCYL2 SDF4 SEC23IP SEC61A1 SEL1L3 SESTD1 SF3B1 SGCE SH3BGRL2 SH3BP2 SH3BP4 SH3KBP1 SHE SHROOM3 SIM2 SIX3 SKP2 SLC23A2 SLC35A3 SLC35B4 SLC35E1 SLC35F5 SLC39A3 SLC39A8 SLC60A2 SLC6A6 SLC7A9 SMAD2 SMAP2 SMARCAD1 SMKR1 SOCS5 SORBS2 SOX6 SPEF2 SPOUT1 SRSF7 STARD3 SUCO SUGT1 SUPT7L SV2B SYNGR3 SYNM SYPL1 TAOK1 TAOK3 TATDN1 TBC1D9B TBPL1 TCEA2 TENM3 TENM4 TGFB1I1 THBD THBS1 THNSL2 THRB TIMCC TLE4 TLL2 TMCC3 TMEM132B TMEM150A TMEM154 TMEM161B TMEM170B TMEM208 TMEM212 TMEM229A TMEM230 TMEM248 TNFAIP3 TNRC6A TNRC6B TOMM70 TOR1B TPM3 TRAF5 TRAPPC10 TRAPPC8 TRIM2 TRIM52 TRPM8 TTC8 TTPAL TVP23A TWF1 TXK UBASH3B UBE2V1 UBE2Z UBTD2 UGGT1 UHMK1 UHRF2 UPP1 USP24 USP6 VAT1L VCP VGLL3 VMA21 VPS13A VPS54 VSTM4 WAC WDFY4 WDR82 XK XYLT1 XYLT2 YPEL5 YWHAB ZBTB4 ZBTB44 ZBTB47 ZBTB7C ZCCHC24 ZCCHC3 ZDHHC21 ZFP30 ZFP36L1 ZFP62 ZFP69B ZMYM6 ZNF117 ZNF142 ZNF154 ZNF26 ZNF28 ZNF280B ZNF280C ZNF302 ZNF317 ZNF367 ZNF468 ZNF471 ZNF493 ZNF501 ZNF525 ZNF570 ZNF592 ZNF600 ZNF611 ZNF616 ZNF619 ZNF621 ZNF626 ZNF655 ZNF662 ZNF704 ZNF708 ZNF709 ZNF714 ZNF726 ZNF737 ZNF738 ZNF765 ZNF84 ZNF91 ZNFX1 ZRANB1 ZW10

Column: 41419_2020_3080_MOESM7_ESM.xlsx-Sheet1-TargetScan
Caption: act as a tumor suppressor and downregulate downstream target mRNAs by binding with their **3**  Supplementary Table 3
Genes (318): ABTB2 ACACB ADAT2 ADD3 AEBP2 ALCAM AMIGO1 ANK3 ANKRD13C ANKRD50 ANKRD52 ASXL2 ATM ATP13A1 ATP8A1 ATXN1 ATXN1L ATXN2L BBX BEND3 BHLHE22 BMP2K BRWD1 BRWD3 BTG3 C1orf21 CACNB3 CADM2 CAMK2N1 CAMKK2 CBX5 CCDC171 CCDC88A CCN2 CCND2 CDC42 CDH6 CDK14 CDK19 CDK2 CDS2 CEMIP2 CEP85L CHRM2 CHRM3 CIMIP2B CLCC1 CLCN4 CLIP3 CNR1 CNTNAP1 COLEC10 CREBL2 CRIM1 CSRNP3 CTDSPL DAAM2 DAB1 DDI2 DICER1 DIP2C DIRAS2 DOCK4 DPP10 DUSP16 EHMT1 ENC1 ENDOD1 EPB41L1 EPHA7 ERBB2 ERI1 ESR1 ETV6 EXPH5 F3 FAF1 FAM229B FAM3C FBXL3 FBXO28 FCHSD2 FER FGF1 FNDC3B FOSL2 FOXH1 FRS2 FRYL FUBP1 FZD3 GAB2 GCLC GIGYF1 GINS2 GLG1 GMPR GNAS GPSM2 GRWD1 GTF2A1 HCFC2 HCN4 HEATR5A HIF1A HIF1AN HMBOX1 HMG20B HMGCS1 HOMER1 HRK HSF2 HSF5 IGF1 IGF2BP2 INO80D INSYN2B IRF2 ISL2 JADE2 JAKMIP3 JMY KCMF1 KCNA1 KCNA2 KCND3 KCNH7 KCNJ2 KCTD16 KDM2A KDM5B KIAA0232 KIF3B KIT KLF7 KLHL15 KLHL20 KPNA6 LAT LIF LIN28A LIN54 LMO4 LNPEP LPP LSM14B MACIR MANEAL MAP3K1 MAP7D1 MAPK1IP1L MAPK4 MARCHF5 MBNL1 MBOAT2 MDGA1 MEF2D MESP1 MFRP MIGA1 MRPL27 MTF1 MYLK MYO1C NAA50 NACC1 NACC2 NAV1 NCOA1 NCOA2 NEDD4 NEDD9 NEO1 NFAT5 NOTCH2 NR1H2 NR3C1 NREP NRG2 NUFIP2 NXT2 OLFML2B ONECUT1 ONECUT3 ORAI3 ORC2 OTX1 PAPPA PARD6B PATJ PDE1B PDE4D PDGFC PHAX PHC3 PHF19 PHF2 PLEKHA6 PLXNC1 PNISR POU2F1 PPP6C PRDM6 PRKACB PSD3 PSME3IP1 PTGFRN PTP4A3 PTPMT1 PURB QTMAN RAB11FIP2 RAB22A RAB5C RAB9A RABGAP1 RASA2 RASAL2 RBBP8 RCOR1 RIMKLA RNF145 RNF146 RNF19B ROBO2 ROMO1 RORA RTN2 RTRAF RUNX1 SAR1A SATB1 SGPL1 SH3BP4 SH3KBP1 SIK3 SIM2 SIX3 SLC12A6 SLC2A13 SLC35A3 SLC35E1 SLC50A1 SLC6A6 SMAD2 SMAP2 SMARCC2 SMG1 SNRK SOCS5 SON SORBS2 SOX6 SPIN1 SPOUT1 STAM2 STK4 STRIP2 SUCO SULT4A1 SYNCRIP TAL2 TAOK1 TBPL1 TENM3 TENM4 TEX2 THBD THBS1 TIMCC TLL1 TLL2 TMEM170B TMEM248 TNFAIP3 TNRC6B TPM3 TRAPPC8 TRIB2 TRIM2 TRIOBP TRPC4 TTPAL TWF1 UBE2G1 UBE2Z UBP1 UBTD2 UHMK1 UNG UQCRB USP24 VAT1L VMA21 VPS13B VSTM4 WNT8B WNT9A XYLT1 XYLT2 YPEL5 YWHAB ZBTB20 ZBTB4 ZBTB44 ZBTB47 ZC3H12C ZCCHC24 ZCCHC3 ZCCHC4 ZFP36L1 ZFP62 ZFP69B ZNF280C ZNF367 ZNF394 ZNF618 ZNF704

Column: 41419_2020_3080_MOESM7_ESM.xlsx-Sheet1-miRTarBase
Caption: act as a tumor suppressor and downregulate downstream target mRNAs by binding with their **3**  Supplementary Table 3
Genes (114): AGFG1 AHI1 ALG14 AP3S2 ARF6 ARPIN-AP3S2 AS3MT ATM BDH1 CA12 CAD CCN2 CCND1 CDCA5 CEMIP2 CLN8 COX7B CRB1 CREBL2 CRIM1 CUX1 DCAF4 DCAF7 DCAF8 DCTN5 DPM1 EFCAB14 ESR1 F3 FAM3C FBXL3 FOXN1 GATAD2A GIGYF1 GNAS GNL1 HIF1A ID4 IFNAR2 IGF1 IRF2 ISCU ITGA2 ITM2C JMY KLHL3 LIN54 MAPK13 MBD1 MCRIP2 MDM2 MRPL35 NACC1 NCKAP1 PARD6B PCDH9 PDE4D PGAP6 PITPNA PLA2G2F PNISR PSAT1 PTCHD1 RAB5C RAD51AP1 RAP1A RBM38 RBMS2 RDH10 RLIM RNF138 RNF146 RNF157 RNF4 RNLS RORA RPS6KA5 SAR1A SEC61A1 SLC25A28 SLC25A37 SMAD2 SOX12 SP100 SPEN SUPT7L SYNM TAOK1 TBPL1 TIMM50 TIMP3 TNRC6B TOMM20 TRIM35 TSC22D3 TSR1 TWF1 TXNIP UTP14C VCP VMA21 VPS18 VTI1A WAC ZBTB47 ZC3H18 ZFYVE26 ZNF132 ZNF367 ZNF460 ZNF507 ZNF585B ZNF670 ZNF678
